Gene lists read by software from the paper's tables and supplementary files (Rummagene). Names were converted to human gene symbols, whatever the organism studied; row order is not kept.

Genes (513): ABHD5, ABI1, ABRACL, ACER3, ACSF3, ADAP2, ADD1, ADGRF3, AFF4, AGMAT, AGO1, AGO2, AIG1, AK4, AKAP13, ALDH16A1, ALDH6A1, ALG12, ANGPT2, ANKRD10, ANKRD37, ANLN, APLNR, APTX, ARHGAP1, ARHGEF26, ARID5B, ARL16, ARPC5L, ARX, ASH1L, ATF7IP2, ATG4D, ATP11B, ATP6V1B1, BAG4, BCL11B, BCL6, BCL6B, BFAR, BICRA, BIRC6, BORCS5, BPTF, BTBD16, BTG1, BTNL9, C6orf62, C8orf76, CABLES2, CALN1, CAMK2D, CAPN10, CARD8, CBL, CBLN3, CBX4, CBX5, CCDC110, CCDC61, CD163L1, CD36, CDC26, CDC42BPA, CDCP1, CENPI, CENPM, CENPN, CENPP, CENPU, CEP19, CEP350, CEP43, CEP89, CHORDC1, CHST12, CISD1, CKLF, CLN8, CLPB, CMC1, CMIP, COA1, COL1A2, COL6A1, COPB1, COX19, COX7B2, CPD, CPEB4, CPLX2, CRB1, CREB3L2, CREB5, CREBRF, CRELD2, CSMD3, CSTF3, CYBB, CYP4Z1, CYRIB, DAPK1, DAZAP1, DCAF12, DCAF8, DDIT4, DENND11, DEPDC1, DGAT2, DMAC1, DNAJB11, DNAJB14, DNAJC12, DNMT3B, DOCK11, DOCK8, DONSON, DOT1L, DUSP8, DYNLT2B, EEFSEC, EEPD1, EFNA3, EIF3B, EIF5, ELF1, ELF2, EMSY, ENOPH1, EP400, ERMN, ERO1A, ESRP1, EWSR1, EXOC5, FAM149B1, FANCD2, FBXO45, FBXW8, FGFR1OP2, FLCN, FLT1, FN1, FNBP4, FNDC1, FNDC3B, FNTA, FOXO3, FTH1, FUS, FXR1, G2E3, G3BP1, GALNT14, GALNT9, GAS2L3, GASK1B, GDAP1, GIT1, GMEB1, GNAS, GOLT1A, GOPC, GOSR2, GPAM, GPATCH2L, GPBP1, GPNMB, GPR158, GPR88, GRHL2, GRIN3A, GRINA, GSDMB, GSTCD, H2AJ, H2AZ2, H4C15, HECW2, HELLS, HEMGN, HILPDA, HJURP, HK2, HKDC1, HMBOX1, HPN, HS3ST2, HS3ST4, HYCC1, IBTK, IDH1, IGHMBP2, IGL, IL33R, IMMP1L, INIP, INO80, INTS6, IRX2, ISOC2, ITCH, ITPR1, JMJD1C, JMY, JPT1, KANSL1, KAT8, KCNJ2, KCTD15, KDM2B, KDM5A, KHDRBS3, KIF13B, KIF20A, KIF20B, KIFC2, KLHL24, KLHL28, KMT2C, KMT2E, KPTN, LCP2, LHFPL1, LIMCH1, LIMD1, LINGO1, LIPG, LNP1, LRATD2, LRCH3, LRRC37A2, LRRC4, LRRC58, LRRC59, LRWD1, LSG1, LSMEM1, LUC7L3, LXN, LYN, LYRM2, LYRM7, MACROH2A1, MAFB, MALSU1, MANEAL, MAP2, MAP3K8, MARVELD2, MBOAT2, MECOM, MED13, METTL2A, MEX3A, MGAT4B, MIS18BP1, MKNK2, MLEC, MORF4L2, MREG, MRPL52, MRPS25, MRTO4, MS4A4A, MSANTD3, MSI2, MTHFD1L, MTRFR, MYEF2, MYO5A, N4BP2L2, NAV1, NBEA, NCAPH2, NCR3LG1, NDUFAF6, NECAP2, NETO2, NFIX, NGEF, NHSL1, NIBAN1, NIN, NOM1, NOPCHAP1, NRN1, NRP1, NSD1, NSD2, NT5C3A, NTM, NUB1, NUCKS1, NUDCD1, NUF2, NUFIP2, OCIAD1, OGA, OGFOD1, OSBPL11, OSBPL8, OVOL1, PABPC1, PAG1, PANX3, PAPOLA, PAPOLG, PBK, PCBP2, PCDHA1, PCDHB2, PCMTD1, PCNX1, PCSK7, PDCD5, PDK1, PEX26, PGP, PHF20L1, PI4K2A, PIGM, PIK3CB, PIKFYVE, PILRB, PIP4K2C, PIP4P2, PLCXD1, PLSCR1, PLXNA1, PNISR, PNPLA8, POFUT4, POP1, PPCDC, PPFIA1, PPP1R12B, PPP1R3E, PRDM10, PRLR, PSMA7, PURB, PUS1, PUS7, PYCR3, QSER1, RAB11FIP4, RAB12, RAB24, RAB35, RAB39B, RAB3C, RACGAP1, RAD51AP1, RAPGEF6, RASAL2, RBBP6, RBM12B, RBM26, RBM28, RBM39, RBM6, RC3H1, RC3H2, RECK, RHOU, RIMS2, RIOX2, RMND5A, RNF144B, RNF213, RNF32, ROCK1, ROMO1, RORC, RPL37, RPP14, RRAGD, RSF1, RSPH14, RSU1, RUMY1, SAMD5, SCAF1, SCMH1, SECISBP2, SEMA6A, SENP5, SESN3, SETD5, SF3B6, SGK2, SGO2, SGTB, SH3PXD2A, SH3YL1, SHCBP1, SHISA3, SHROOM1, SHROOM3, SIN3A, SIRT6, SKI, SKP2, SLC13A3, SLC16A6, SLC22A23, SLC25A37, SLC35B3, SLC38A1, SLC4A7, SLC51A, SLC6A15, SLC7A11, SMC4, SMC6, SMTNL1, SOX4, SP110, SPCS3, SPIN1, SREBF2, SRPRB, SRSF11, STC2, STEAP4, STK32C, STK4, STMP1, STRIP2, STYX, SYAP1, SYNJ2BP, SYT4, SYT7, TAOK1, TARS1, TBC1D24, TBCK, TEX10, TEX12, TFRC, THAP8, TIGD5, TIPE1, TJP2, TKT, TLCD3B, TM2D1, TMC5, TMEM263, TMEM267, TMEM70, TMF1, TMOD3, TMPO, TMSB10, TMUB1, TPX2, TRA2A, TRAPPC10, TRAPPC14, TRIR, TRMT10C, TRNT1, TRPM7, TSPAN13, TTLL5, TULP4, TXLNA, U2AF1, U2SURP, UBA6, UBE2O, UBE2T, UBE2W, UBE4B, UBQLN2, UFSP2, UHRF1, ULK3, UNK, USP40, USP48, VASH1, VAV3, VGF, VPS13B, WAC, WDR5, WRNIP1, XAGE1B, XRN1, YARS1, YIPF6, YWHAG, ZBTB10, ZCCHC7, ZFAND3, ZFPM2, ZIC5, ZMYND8, ZNF138, ZNF148, ZNF207, ZNF281, ZNF385B, ZNF395, ZNF506, ZNF621, ZNF644, ZNF740, ZXDC
Column: oncotarget-05-9498-s002.xlsx-8_datasets-Unnamed_16
Caption: median fold changes in secondary prostate cancer relative to primary cancer are shown in **Supplemental Excel file 1**

Genes (550): AARS1, ABCA6, ABCB8, ABCC6, ACIN1, ACSM1, ACSM2B, ACVR1B, ADAM12, ADAMTS12, ADCY1, ADGRF5, ADH4, ADRA1A, AFP, AK1, ALB, ALDH1L2, ALDOA, ALG3, ALPI, AMDHD1, AMER2, AMMECR1, AMOTL2, ANK2, ANK3, AQP4, AQP7, ARHGAP26, ARHGAP27, ARHGAP42, ARL6IP6, ARPC3, ARPC4, ARPC5, ASTN1, ATG9B, ATP10B, ATP6V0D1, ATRNL1, AURKA, AURKB, B3GALT1, B3GNT3, BAIAP2, BAZ1A, BCDIN3D, BCHE, BLTP2, BOLL, BPHL, BSN, BUB1, BUB1B, C12orf56, C12orf76, C1QTNF1, C1QTNF6, C1orf105, C1orf35, C4orf17, C6orf52, CA10, CACNA1C, CACNA1E, CADM3, CADPS, CALML3, CAMKV, CAPZB, CASR, CATSPERZ, CAV1, CAVIN1, CCDC127, CCDC184, CCDC191, CCM2, CCNF, CCNJL, CCP110, CD55, CD5L, CDC25B, CDCA5, CDCA8, CDH11, CDK19, CDK20, CDKL2, CDSN, CEACAM21, CELF1, CELF4, CENPE, CENPF, CETN1, CIT, CKAP2L, CKB, CLEC1B, CLEC4M, CMC4, CNMD, CNOT9, CNTNAP2, COL6A2, COX7A2, COX7B, CPE, CPLX2, CPLX3, CPS1, CPSF1, CPXM1, CR2, CRABP2, CRHBP, CRIP2, CRMP1, CRP, CSMD1, CSPG4, CTNNA1, CTNNA2, CXCL14, CYBA, CYLD, CYP11B1, CYP4A11, CYP4X1, CYREN, DAB1, DCDC1, DCLK1, DCP1B, DDIT4, DDX17, DDX51, DEFB129, DENND11, DHX34, DIPK1C, DIS3L2, DLGAP5, DNAJB1, DNAJB2, DNAJC4, DNAJC6, DOCK2, DOK2, DOK6, DOT1L, DPF3, DPT, DPYSL5, DRG1, DRG2, DTL, DUT, DYRK3, E2F2, EFR3B, EIF2B2, ELAVL1, EMILIN1, EML2, ENG, ENO2, ERBB4, ERCC8, ETNPPL, ETV1, ETV6, EXOC2, EZH2, F11, F2, F5, FAAP20, FABP4, FAF1, FAH, FAIM2, FAM167A, FAM171A1, FAM217A, FAM89A, FANCD2, FASN, FAT2, FAXDC2, FBP2, FCN2, FEN1, FETUB, FGA, FGF14, FGF2, FGL1, FHIP1B, FJX1, FLNA, FLRT3, FLVCR2, FMO1, FMO3, FOXA3, FOXD3, FOXJ1, FRAS1, FRZB, FSD1, FTO, FXN, GABRG2, GAD1, GALNT16, GAS2, GATA1, GATA4, GCSAM, GDA, GEM, GJC1, GLDN, GLI2, GLUD1, GNAZ, GNG2, GNL3, GPRC5B, GPSM1, GRIA4, GRIN2A, GRK5, GRM3, GSDMB, GTSE1, GUCA1A, GYPB, H1-0, H1-2, H2AB2, H2AC8, H4C15, HABP4, HBP1, HDAC10, HEMGN, HEPACAM2, HPS1, HSD11B2, HSD17B8, HSPA12A, HSPA1L, HTR3A, HYDIN, ICAM3, ICE1, IER3, IER5L, IFITM1, IGF2, IGFL1, IGSF1, IL10RB, IL1RAP, IL33R, IL40, INPP5E, IQSEC3, IRF2BP2, IRF3, ITGA4, ITIH2, ITLN1, JUNB, KAZN, KCNH2, KCNJ10, KCTD7, KEL, KIF11, KIF21B, KIF23, KLK11, KLRC2, KRT1, KRT4, KSR1, KXD1, LAMA2, LAMP2, LARP4B, LDHA, LEFTY2, LFNG, LHFPL4, LHX2, LILRA2, LILRB2, LRIG1, LURAP1L, LUZP1, LY6E, LYN, LYVE1, MAP4, MAPK4, MARK1, MBNL3, MBP, METTL21C, MFSD2A, MIA2, MKNK2, MLIP, MMP10, MMRN1, MRPL36, MTF1, MTMR3, MTOR, MUC1, MUC15, MUC2, MYCT1, NALCN, NAPB, NCS1, NDUFV1, NEDD8, NGF, NIF3L1, NKAIN4, NMNAT2, NR0B2, NRP2, NRXN1, NUF2, OLFML1, OLIG2, ONECUT1, OPCML, OR2C3, OR51E2, OTX2, PAH, PAK3, PAPPA, PCSK2, PDE4DIP, PDXK, PEG10, PFKFB2, PI4KA, PIANP, PIGF, PIMREG, PIP5K1B, PKIB, PKLR, PLA2G12B, PLAAT3, PLCH1, PLCXD3, PLD1, PLGLB2, PLK1, PODN, POLE, POLR2J2, PON3, PPM1L, PPP1R14C, PPP1R1B, PRC1, PREP, PRKAG1, PRKCA, PROX1, PSEN2, PSG1, PSG3, PSG5, PSKH1, PSME3IP1, PTPRO, PTPRR, PTTG1, QDPR, RAB3C, RAB6A, RAD51, RAG1, RALBP1, RANGAP1, RASGRF1, RBBP5, RBM14, RBM26, RD3, RFTN1, RFX4, RGCC, RGS12, RHNO1, RHOBTB3, RIMS2, RMI1, RNF113A, RNF175, RNF208, RPP21, RPS3A, RSPH14, RTN2, RUBCN, SAGE1, SAMM50, SBF1, SCN3B, SCN8A, SCRT1, SCUBE2, SCYL1, SEC16A, SEC31A, SEMA3A, SERPINA1, SEZ6L, SFSWAP, SH3BGRL, SH3GL3, SHE, SIAH1, SIX3, SLC17A4, SLC25A25, SLC26A8, SLC30A10, SLC30A3, SLC38A2, SLC38A4, SLITRK2, SMG1, SNAI2, SNAP25, SNRPF, SNX24, SOCS4, SPATA6L, SPINK1, SPIRE2, SPMIP10, SPMIP7, SPOCK2, SPTBN2, SREBF2, SSBP2, SSR4, SSX3, STAC, STARD9, STAU2, STC1, STC2, STIP1, STK35, STON2, STRADA, STS, STX1B, STX2, SULT1A4, SULT1C2, SULT4A1, SUV39H1, SV2B, SVEP1, SYNGR3, SYNJ1, SYNPO, SYNPO2L, SYT17, SYT5, TAC3, TACSTD2, TADA3, TAF1, TDRD10, TEX26, TFAP4, TIGD3, TIMP3, TLR5, TMED9, TMEM143, TMSB10, TNFRSF10B, TNNT1, TNRC6A, TNXB, TOMM40L, TOP2A, TPTE, TPX2, TREM1, TREML1, TRIB2, TRIM26, TSC22D1, TSPAN11, TSPAN7, TSR2, TUBA3D, TUBA4A, TUBB1, TUBE1, UBE2M, UBE2N, UBE2U, UBXN10, UCK2, UCP2, USP12, USP32, USP7, VAV3, VCAM1, VSIG4, VSTM2A, VTN, VWA3A, WIF1, WSB1, XPO7, XPR1, YARS1, ZFP1, ZIC2, ZMYND8, ZNF250, ZNF3, ZNF488, ZNF764, ZNF782, ZPBP
Column: oncotarget-05-9498-s002.xlsx-8_datasets-Unnamed_24
Caption: median fold changes in secondary prostate cancer relative to primary cancer are shown in **Supplemental Excel file 1**

Genes (891): A4GNT, AAAS, AADAC, ABCC8, ABCC9, ABITRAM, ACOX1, ACR, ACSBG1, ACTB, ACTL6B, ACTN3, ACTR3, ACVR1B, ADAM12, ADAM15, ADAM22, ADAM23, ADGRE1, ADH1B, ADH5, ADORA1, AFF3, AFM, AFTPH, AGGF1, AGPAT5, AIDA, AKAP13, AKAP8L, AKR1D1, ALDH3B2, ALDH6A1, ALDH8A1, ALOX5AP, ALPL, AMT, ANGPT4, ANKFY1, ANKRD12, ANKRD26, ANKRD36B, AP1B1, AP2S1, APAF1, APLP2, APOC1, APOC2, APOL2, APOL3, APPL2, ARFGAP2, ARFIP1, ARHGAP33, ARHGEF18, ARID1A, ARID4B, ARMH3, ARPC1B, ARPC4, ART4, ARTN, ATF7IP, ATG5, ATN1, ATP2C1, ATP5MC2, ATP5MG, ATP6V1D, ATRN, ATXN2L, ATXN7L3B, B4GALT7, BAZ1B, BCAS1, BCL11B, BEX4, BGN, BIRC3, BLK, BMP5, BNIP1, BOP1, BPHL, BRCA2, BRD1, BTF3, BTN3A3, BUB1, BUB3, C17orf75, C9orf78, CA6, CACNA1D, CACYBP, CALCB, CAMK1G, CAMK4, CAMTA2, CAP2, CASP10, CASP2, CASP4, CC2D1A, CCDC68, CCDC70, CCHCR1, CCND3, CCR7, CD209, CD46, CDC40, CDC50B, CDC5L, CDH5, CDK13, CDK17, CDKN1C, CEACAM6, CEBPE, CELF1, CEP43, CEP55, CEP57, CFAP44, CHAD, CHI3L1, CHKB, CHL1, CHRNA1, CHST4, CIB2, CISH, CLCN1, CLCN7, CLDN18, CLDN5, CLIP2, CNDP2, CNGB1, CNIH3, CNPY2, CNTNAP1, COG2, COL11A2, COL13A1, COL17A1, COL4A3, COL6A2, COMT, COTL1, CPLX3, CREB1, CRELD2, CRHR2, CSF2RB, CSH1, CSNK2A1, CTAG1A, CTNNA2, CTPS1, CYB5A, CYLD, CYP2A7, CYP2C19, CYP2C9, CYP3A5, CYTH1, DAB2, DAZL, DCAF7, DCHS1, DCN, DCTPP1, DDAH2, DDX18, DDX39B, DEDD, DGAT1, DGKE, DGUOK, DHX32, DIPK2B, DIRAS3, DLGAP1, DMAC2, DNAI1, DNAJC8, DNM2, DNPH1, DOK2, DOT1L, DUSP7, DYNC1LI2, DYNC2LI1, E2F2, ECT2, EDA, EEA1, EFS, EGF, EHD1, EIF1, EIF2B1, EIF4H, EIF5, EIF5A, EIPR1, ELANE, ELF5, ELOVL5, EMP1, ENPP2, ENTPD1, ENTPD3, EPHB2, ERBB4, ERH, ESR2, ETAA1, EVA1B, EXOC7, EXPH5, EYA4, FAM110B, FAM162A, FAM169A, FAM53C, FBXL2, FBXL5, FBXW10B, FCAR, FCF1, FEM1B, FGF23, FGFR1, FHL1, FHL5, FKBP1B, FKBP4, FKRP, FLNB, FLRT2, FLT1, FRMPD4, FRY, FSTL1, FTCD, FUBP3, FUT2, FZD5, FZD7, FZD8, G3BP1, GABPB1, GABRQ, GABRR1, GAD2, GAL, GALR1, GAPDH, GART, GATD3, GBX1, GCFC2, GCKR, GCN1, GCNT1, GDAP1, GEMIN2, GGA2, GIPR, GJB1, GK, GLDC, GLP1R, GLRX3, GLT8D1, GLUL, GNG3, GNGT1, GOLGA2, GOLGA8B, GPD2, GPHRB, GPLD1, GPR107, GPR137, GPR183, GREM2, GRIN1, GRTP1, GSPT1, GTSE1, GULP1, GYPB, GZMB, H1-0, H1-6, HAAO, HAL, HAPLN1, HAUS2, HBA2, HCFC2, HCRTR2, HDAC11, HDAC2, HDGFL3, HDLBP, HELZ, HESX1, HFE, HLA-B, HLA-DRB4, HLF, HMG20A, HNF4A, HNF4G, HNRNPA3, HNRNPL, HOMER3, HOXA7, HOXB5, HOXB6, HOXC11, HP1BP3, HPR, HRH3, HSD3B2, HSPA1A, HSPB8, IARS1, ICAM1, ICE2, IDS, IDUA, IGF1, IGSF1, IKZF1, IL12A, IL17B, IL1RN, IL2, IL2RB, INAVA, INCENP, INHBA, INHBC, INPP5D, INPP5K, INVS, IPO5, IPO7, IQCC, IQCK, IRGC, ISOC1, ITGA6, ITPR1, ITSN1, JAG1, KAT6B, KAZN, KBTBD2, KCNAB1, KCND3, KCNG1, KCNJ5, KCNJ9, KCNK1, KCNK12, KCNN2, KCNN3, KCNQ2, KDM2A, KDR, KIF3C, KIR3DL1, KLF6, KLF9, KLHL9, KLK1, KREMEN2, KRT38, LAMA2, LAMA4, LAMB2, LDHC, LGMN, LGR5, LHCGR, LHX5, LIF, LILRA5, LIMK2, LMF2, LMNA, LONP2, LPAR1, LPAR2, LPCAT4, LRP3, LRP4, LRRC36, LRRC41, LRRC49, LRRC59, LRRTM2, LSM7, LSS, LTA, LUZP4, LYRM1, LYST, MAB21L4, MADCAM1, MAGEH1, MAGOHB, MAP1A, MAP2K7, MAP3K9, MAP7, MAPK1, MAPK9, MATN1, MBNL1, MBNL3, MBP, MC2R, MDM2, MEAF6, MED14, MEF2A, MEF2C, METAP2, METTL13, MGRN1, MICB, MINK1, MIOS, MIS18BP1, MKRN3, MLH3, MLXIPL, MMP20, MMP24, MMP27, MNMIP1, MOGAT2, MPP1, MRPL15, MRPL23, MRTO4, MSANTD2, MSH3, MSRB1, MST1, MTA1, MTMR12, MTMR7, MTPAP, MUC3A, MUSK, MVK, MXRA5, MYC, MYCL, MYH4, MYH7B, MYL2, MYL6, NAA38, NAGLU, NCAPG2, NCBP1, NDST1, NEFL, NEU3, NFKBIL1, NFX1, NKG7, NKX2-1, NKX2-2, NKX3-1, NNAT, NOL11, NOMO3, NONO, NOTCH4, NPAT, NPHS2, NPR3, NPY, NR2C1, NR2C2, NR4A1, NRDC, NRG1, NRXN3, NSD2, NSD3, NSFL1C, NTRK2, NUBP1, NUP88, NUSAP1, OGFOD1, OGFR, OMD, ONECUT2, OPA3, OR1G1, OR7C1, ORC1, ORC6, OSER1, OSTM1, OXT, P2RX4, P2RX6, PAIP1, PAK1, PAK2, PAPPA2, PBX1, PCBP2, PCDH9, PCDHB1, PCDHGB5, PCOLCE2, PDE1A, PDE4A, PDGFA, PDGFB, PDK4, PDLIM7, PDX1, PEDS1-UBE2V1, PEX10, PEX11A, PFAS, PFKM, PGAP2, PGLS, PGR, PGRMC2, PHF3, PHF7, PHLDA1, PIGA, PIGK, PIK3R2, PIM1, PIWIL1, PKP1, PKP2, PLA2G5, PLEKHF1, PLPPR3, PLSCR2, PLTP, PLXNA1, PMF1, PML, PNMA2, POLD4, POLG, POLR2B, POLR3D, POLRMT, POM121C, POU2F3, POU6F1, PPBP, PPFIA1, PPFIA3, PPIG, PPP1R12B, PPP1R16B, PPP1R3D, PPP2R1B, PPT2, PRAMEF10, PRDX2, PRG2, PRG4, PRMT2IP, PROP1, PROS1, PROX1, PROZ, PRPS1, PRRC2A, PRSS21, PRSS53, PSMA1, PSTPIP1, PTBP1, PTCRA, PTHLH, PTK6, PTMA, PTPRF, PXMP4, PZP, QDPR, RAB11FIP1, RAB11FIP3, RAB20, RAB22A, RAB2A, RAB38, RAB5A, RAD17, RAD23B, RAD51C, RAD54B, RAE1, RAG2, RALBP1, RALGAPA1, RALGDS, RANBP1, RANBP17, RANBP3, RAP1A, RARRES1, RBM12, RBM25, RBMS2, RCE1, RETREG2, RFPL2, RFX1, RGCC, RGS5, RGS7, RGS9, RHOBTB3, RIMS3, RIOK3, RLIM, RMC1, RMDN3, RNF10, RNF103, RNF126, ROBO4, ROR1, RPA4, RPL11, RPL23, RPL7, RPS11, RPS13, RPS3A, RPS6KA4, RPS6KA6, RRAGD, RRP7A, RS1, SACK1E, SAMD4A, SAP18, SAP25, SCAMP1, SCGB1A1, SCIN, SCNN1A, SECISBP2L, SECTM1, SEMA3D, SEMA3F, SEMA4D, SEMA6B, SERINC3, SERPINB4, SETD1A, SFN, SFTPA2, SFTPC, SH3BGR, SH3BGRL, SH3BGRL3, SH3GL3, SH3GLB1, SH3PXD2A, SHFL, SHQ1, SHROOM2, SIGLEC15, SIGLEC6, SKAP2, SLC10A3, SLC11A1, SLC12A8, SLC12A9, SLC13A2, SLC16A7, SLC19A1, SLC22A6, SLC22A7, SLC25A17, SLC25A30, SLC31A1, SLC39A9, SLC44A4, SLC47A1, SLC48A1, SLC6A2, SLC7A1, SLCO3A1, SMAD1, SMAD7, SMARCA2, SMOX, SNAP23, SNAP29, SNCA, SNRPG, SOCS2, SOCS3, SOX21, SP140L, SPAG9, SPDL1, SPINT3, SPRR1B, SPTA1, SPTBN1, SPTLC2, SRP72, SRPK3, SRSF2, SRSF5, SRSF9, SSX2IP, SSX3, ST6GALNAC2, ST6GALNAC4, ST8SIA3, STAT1, STEAP1, STK24, STK4, STMN3, STON1-GTF2A1L, STX16, SULF1, SULT1A1, SULT1A2, SULT1B1, SUPT20H, SUPT6H, SVEP1, SYDE1, SYNJ1, SYNJ2, SYNM, SYNPO2L, TAAR5, TADA3, TAF6L, TAOK3, TAP2, TARDBP, TAS2R14, TASOR, TBC1D2B, TBCD, TBXA2R, TCEAL4, TCF3, TCF7, TDRD3, TESMIN, TFAP2A, TGFBRAP1, THADA, TIMM17A, TLE3, TLK1, TLX1, TM4SF1, TMED2, TMEM161A, TMEM259, TMEM80, TMF1, TMOD3, TMPRSS15, TNFAIP6, TNFRSF10D, TNFRSF25, TNFRSF4, TNFRSF8, TNFSF11, TNIP1, TNP2, TOP2A, TOR1A, TOX, TPM1, TRADD, TRAPPC14, TRAPPC3, TRD, TREM1, TRIM36, TRIM46, TRIOBP, TRMT44, TRPC4, TRPC4AP, TRPC5, TRPV4, TSC2, TSHB, TSR1, TTC3, TTLL7, TUBA1C, TULP4, TUSC3, TXNRD3, UBE2D1, UBE2Q1, UBN1, UFL1, UGT2B28, ULBP1, UNC45A, UQCRB, USP14, USP33, VAMP4, VAMP5, VAPA, VGLL4, VIPR2, VOPP1, VPS33B, VPS37A, VPS4A, VPS50, VRK3, WAS, WBP1L, WDR26, WDR4, WDR41, WDR46, WDTC1, WNT3, WNT4, WWOX, XPO6, XYLT2, YBX1, YIPF2, YIPF6, YWHAB, YWHAE, ZC3H13, ZC3H14, ZCCHC10, ZCWPW2, ZFAND5, ZMAT4, ZMYND8, ZNF133, ZNF207, ZNF214, ZNF235, ZNF268, ZNF292, ZNF324B, ZNF329, ZNF34, ZNF41, ZNF426, ZNF571, ZNF613, ZNF778, ZNF79, ZNF93, ZRSR2, ZSCAN9, ZSWIM8, ZZZ3
Column: oncotarget-05-9498-s002.xlsx-8_datasets-Unnamed_28
Caption: median fold changes in secondary prostate cancer relative to primary cancer are shown in **Supplemental Excel file 1**

Paper: PMC4253449 (part 2 of 2)
